Paper: PMC8084232
Gene lists read by software from the paper's tables and supplementary files (Rummagene). Names were converted to human gene symbols, whatever the organism studied; row order is not kept.

Column: pone.0250168.s004.xlsx-Table_S4-Unnamed_1
Caption: The pool of all remaining others_vs_ALS_0.05_fst_pi_sig_intersect.Annot.(XLSX)  Click here for additional data file
Genes (537): ABCA1, ABCA12, ABHD14B, ABTB1, ACE2, ACOT9, ACSM3, ADAMTS9, ADCY6, ADGRG4, ADHFE1, AGBL4, AGTR2, AIMP2, AKAP14, AKAP9, ALAS1, ALDH1L2, ALDOA, AMBRA1, AMMECR1, AMOT, ANKIB1, ANKRD2, ANKRD55, ANKRD61, ANKRD65, AP3S1, APAF1, APOO, APTX, AQP3, AQP7, ARAP1, ARB2A, ARFGEF1, ARHGAP1, ARHGAP36, ARHGAP6, ARHGEF18, ARHGEF40, ARID1A, ARL13A, ARL4C, ARMC7, ARMCX5, ARRDC5, ATG12, ATG13, ATG16L2, ATL1, ATOSB, ATP5PD, ATP6V1E1, ATP8A1, ATP9B, ATXN10, AURKAIP1, BCORL1, BEAN1, BEND4, BMP8B, BMX, BRS3, BTK, CAB39, CACNB3, CALCRL, CALR3, CARF, CCDC112, CCDC160, CCDC6, CCDC88A, CCDC91, CCNC, CCNL2, CCNT1, CCT4, CCT8, CD101, CD180, CDKL1, CDO1, CDR2L, CECR2, CENPI, CENPM, CEP152, CEP162, CHAC1, CHD1, CHERP, CHRM2, CHST7, CIMAP1C, CITED1, CLDN11, CLHC1, CLTRN, CNOT4, CNR2, COL4A5, COL4A6, COPS5, CPNE2, CRYZL1, CSPG4, CSPP1, CSRNP1, CSTF2, CTDSPL2, CTTNBP2NL, CX3CR1, CYLC1, CYTH3, DACH2, DCUN1D3, DDX23, DDX3X, DDX4, DHH, DIAPH2, DLL4, DMD, DNAJA1, DOC2A, DONSON, DRP2, DTNB, DTWD2, DUOX1, DUOX2, DUOXA1, DUOXA2, DUSP4, DUSP7, EFEMP1, EFNA5, EGFL6, EIF2AK1, EIF2S3, ELOA, EMC4, EMC7, EMILIN2, EML4, ENO1, ENOPH1, EPB41L4A, EPB41L5, ERC2, ERCC6L, ERI2, ERO1A, EXOC6B, EXOSC1, FAM120C, FAM13B, FAM161A, FAM174A, FAM181B, FAM221B, FANCG, FBXO16, FBXO4, FCHSD2, FEM1C, FGF13, FGGY, FHL1, FMR1, FNDC3A, FOXP2, FRMD7, FRMPD4, FRY, FTCD, FUCA1, FZD3, GAB2, GALE, GART, GLA, GLT8D2, GNL3L, GOLM2, GPATCH3, GPN2, GPR137C, GPR62, GPRASP3, GRIA3, GUCY2F, GULP1, HARBI1, HCFC2, HEYL, HID1, HINT2, HIRIP3, HMGB3, HMGCL, HNRNPD, HNRNPDL, HNRNPH2, HOGA1, HOMER1, HPCAL4, HRCT1, HSPG2, HTATSF1, HUWE1, IKBIP, IL1RAPL1, IL1RAPL2, IL2, IL21, IL6ST, IMP3, INO80, INO80E, IQCF1, IQCF2, IQCF3, IQCF5, IQGAP3, ITSN1, KATNBL1, KBTBD12, KCNH5, KCTD2, KCTD21, KCTD8, KDF1, KDM4B, KIF7, KITLG, KLB, KLHL15, KMT2D, KRIT1, KTN1, LAMA2, LDLRAD2, LHFPL1, LIAS, LMBR1L, LMNTD1, LRP12, LRP4, LRRD1, LSAMP, LSS, LTN1, LYPLA2, MAMLD1, MAOB, MAP3K7CL, MAP4K5, MAP7D3, MAPK1, MAST4, MBOAT7, MCHR2, MCM3AP, MCOLN1, MED26, MEF2D, METTL17, METTL4, MGLL, MID1IP1, MID2, MKLN1, MMS19, MOSPD1, MRAP2, MRPL20, MRPL48, MRPL58, MSL3, MSX1, MTERF1, MTIF2, MUC5AC, MXI1, MXRA8, MYOT, NBEAL1, NDC80, NDP, NDRG2, NFX1, NFYB, NFYC, NIN, NKAP, NKRF, NLRC5, NLRP14, NOL6, NOX1, NPAS3, NPR2, NR0B2, NREP, NRF1, NRG3, NRK, NT5C1A, NUDC, NUDT4, NUP205, NXPH2, NXT2, NYX, OPHN1, OTOP2, OTOP3, OXCT1, PABIR2, PARP3, PCBP4, PCDH19, PDSS2, PDYN, PEX11A, PEX11G, PGAM1, PHF6, PHF8, PHTF2, PHYH, PIGO, PIGV, PIN4, PITHD1, PKD2L2, PLIN1, PLXDC2, PMS2, PNISR, PNPLA6, POC1A, PODXL, PODXL2, PPIE, PPIL2, PPM1A, PRCP, PRDM13, PREP, PRKCE, PRKCI, PRR32, PSMD14, PTGFRN, PTPN9, PTPRS, QKI, RAB6A, RALB, RAP1GAP, RAP1GDS1, RAP2C, RASSF3, RBM47, REPS2, RERE, RFC1, RHEBL1, RIMS3, RNASE13, RND1, RNF113A, ROBO2, RPGR, RPL36A, RPL39, RPL9, RPS27A, RPS4X, RPS6KA6, RPS9, RRP12, RRP9, RRS1, RSBN1L, RTL4, RTL9, RWDD2B, SALL3, SAT1, SAV1, SAXO6, SCAPER, SEC61A1, SEPHS1, SEPTIN3, SEPTIN6, SERPINA7, SFN, SGMS1, SH3KBP1, SHISA3, SIN3A, SKIL, SLC12A6, SLC16A5, SLC25A3, SLC25A53, SLC30A9, SLC35B3, SLC35E1, SLC38A9, SLC39A2, SLC8A3, SLC9A1, SMCHD1, SMIM10, SMIM14, SMIM7, SMNDC1, SMO, SMOC1, SMU1, SNUPN, SNX33, SON, SORD, SPAG8, SPATC1L, SPOPL, SRBD1, SREBF2, SRPX, SRPX2, SSU72, ST7L, ST8SIA4, STARD10, STARD8, STK26, STK35, STOML2, SYT1, SYTL4, TAF7L, TANGO6, TAOK2, TBK1, TBR1, TCP11X2, TECRL, TENT2, TENT5B, TFPI, THOC2, THSD7A, TICAM2, TICRR, TIMM8A, TK2, TLCD3B, TLR9, TMED7, TMEM135, TMEM164, TMEM185B, TMEM219, TMEM240, TMEM278, TMEM35A, TMEM38A, TMEM60, TMEM8B, TMPO, TNFRSF13C, TNKS, TNMD, TOX2, TPPP2, TRMT2B, TRPC5, TRPC5OS, TSEN34, TSPAN5, TSPAN7, TSTD3P, TTC17, TTC21A, TXNDC16, UBE2A, UBE2E2, UBE2H, UBE2N, UBE2R2, UBR5, UBTD1, UBXN2B, UGDH, UHRF1, UNC13B, UPF3B, USP16, USP26, USP35, USP42, USP45, USP48, UTP14A, VCP, VGLL1, VIPR2, VPS18, VWA1, WASHC4, WBP2NL, WDR19, WDR93, WDTC1, WNT2B, XKRX, YBEY, YIPF6, YPEL1, ZCCHC18, ZDHHC16, ZDHHC18, ZDHHC9, ZFPM2, ZFX, ZNF214, ZNF215, ZNF358, ZNF674

Column: pone.0250168.s007.xlsx-Table_S7-Unnamed_1
Caption: The pool of all remaining others_vs_QH_0.05_fst_pi_sig_intersect.Annot.(XLSX)  Click here for additional data file
Genes (508): ABCB8, ABCG5, ABCG8, ACSS3, ACTL8, ADAMTS3, ADCK2, ADCY6, ADHFE1, AGAP3, AKAP6, ALB, ALDH3B1, ANK3, ANKRD17, ANKRD55, ANKRD65, ANLN, AOAH, AP2S1, AP3S1, APPL2, ARCN1, ARFGAP1, ARHGAP5, ARHGEF10L, ARHGEF2, ARHGEF40, ARL3, ARMCX5, ASB8, ASCC3, ASIC3, ASRGL1, ASTN1, ATG12, ATG9B, ATP11C, ATP1B4, ATP5MG, B3GNT6, B3GNT9, BCO1, BIRC7, BOC, BRAF, BTBD10, C1GALT1C1, C2CD3, CACNB3, CALR3, CAPN5, CARS2, CATSPER3, CBFB, CCDC121, CCDC148, CCDC184, CCDC88C, CCIN, CCNG1, CCNL2, CCNT1, CD53, CDC40, CDC45, CDC5L, CDH13, CDK16, CDK5, CDO1, CEP170, CEP41, CEP68, CERT1, CES4A, CFAP44, CHCHD6, CHERP, CHKA, CHRNA4, CHSY3, CILK1, CLDN11, CLDN5, CLTA, CNBP, CNIH4, CNOT9, CNP, COL20A1, COL24A1, COL4A2, COL4A4, COMMD1, COMMD5, COMP, COPG2, CORIN, CPA1, CPA2, CPA4, CPA5, CPSF7, CREB3L4, CRTC1, CRTC2, CSNK1G3, CTNNB1, CUL4B, CWC27, DACT3, DCBLD1, DCHS1, DDB1, DDX23, DDX6, DENND2A, DENND4A, DENND4B, DES, DGCR2, DHX57, DHX58, DIAPH2, DIP2B, DMD, DMXL1, DNAH14, DNAJB2, DNAJC7, DNPEP, DPH1, DSCAML1, DTWD2, DUSP22, DYNC2LI1, EFCAB5, EFCC1, EID3, ENOPH1, EPHA5, EPHA6, EVI2A, EVI2B, F9, FAM174B, FAM221B, FASTK, FBXL8, FGF13, FHL5, FKRP, FRMPD4, FUNDC1, GALM, GAN, GATAD2B, GBE1, GEMIN6, GLIPR2, GLS, GLT8D2, GNAI1, GNE, GNG8, GOLM1, GOPC, GPC3, GPN1, GPR68, GPRASP3, GRHL1, GRIA3, GRPR, GSE1, GSTA4, HCFC2, HDAC4, HEPACAM2, HIBADH, HIC1, HINT2, HMGCR, HMMR, HNF4G, HNRNPD, HNRNPDL, HNRNPM, HRCT1, HS6ST2, HSPB9, HSPG2, IFT46, IL1RAPL1, IL1RAPL2, ILK, INCENP, ING1, INPP5K, IRAK1BP1, IRF1, ITGB6, JTB, KAT2A, KCNAB1, KCNIP4, KCNQ2, KCNT2, KDM7A, KLF14, KLHL13, KLHL22, KLHL26, KMT2A, KMT5B, KSR2, LAMA2, LAMP2, LAMTOR5, LARP6, LBX1, LDLRAD2, LDLRAP1, LRP1B, LRPPRC, LRRC49, LRRFIP1, LSAMP, LYSMD4, MAB21L1, MAGI2, MALRD1, MAMLD1, MAN1C1, MAPK1, MAT2B, MCF2, MCHR2, MCMDC2, MCTS1, MED26, MEF2A, MEGF11, MELK, MEST, METTL16, METTL17, METTL24, MKLN1, MMS22L, MNT, MORN2, MRPL17, MRPL20, MRPS28, MYO1C, MYO1F, MYO7A, MYOC, MYOF, MYOZ2, NAA35, NAALADL2, NAXD, NBEA, NCAPG2, NDRG2, NDUFB2, NDUFS8, NF1, NFYB, NHS, NKAIN4, NKIRAS2, NPR2, NSD1, NUDCD2, NUP210L, NUS1, NVL, OBI1, ODAD4, OMG, OMP, OPHN1, OVCA2, P4HA3, PAK1, PAPOLG, PAPPA2, PARP12, PEX13, PFKM, PGM2L1, PHLDB1, PITPNA, PITX1, PKD1L2, PKP4, PLA2R1, PLCD4, PLEKHH2, PLXDC2, PLXNA1, POLK, POU3F2, POU4F1, PPIC, PPIL2, PPM1F, PPME1, PPP2R5E, PPP3CA, PRAM1, PRDM6, PRKCE, PRKCI, PRKD2, PROK1, PRPF8, PRRC2C, PTH, PTPRN, PTPRN2, PUS10, RAB11A, RAB11B, RAB11FIP4, RAB13, RAB1A, RAB20, RAB43, RAB5C, RAMP1, RBM10, RBM44, RECK, RESP18, RHBDD1, RILP, RIT1, RNASE13, RND1, RNF216, RNF25, RNF38, ROPN1L, RPA1, RPA4, RPL8, RPS12, RPS27, RRP8, RRS1, RTN4RL1, RXFP4, SANBR, SAXO4, SAXO6, SCARF1, SCARF2, SDCCAG8, SDHAF2, SEC24D, SEPTIN5, SESTD1, SGPP1, SGSM2, SH2D1A, SHISAL2B, SKAP1, SKAP2, SKIL, SLAIN2, SLC16A4, SLC18B1, SLC1A4, SLC1A5, SLC22A5, SLC35E1, SLC35F4, SLC39A1, SLC39A2, SLC43A2, SLC4A1AP, SLC4A2, SMARCA1, SMARCAD1, SMG6, SMIM7, SNX24, SORCS1, SPAG8, SPATS1, SREK1IP1, SRR, SRSF7, SSBP3, SSH2, SSMEM1, SSR2, SSR3, SSU72, STAT3, STAT5A, STAT5B, STK26, STK35, STRN4, SUFU, SUPT7L, SYNE2, SYNPO2, SYT11, TAAR1, TAAR5, TAF10, TAF1B, TAX1BP1, TBC1D32, TBL1XR1, TCEAL7, TCEAL9, TCIRG1, TCP11X2, TDRD3, TENM1, TIFAB, TIPARP, TKFC, TLX1, TMCC3, TMED7, TMEM138, TMEM150C, TMEM209, TMEM216, TMEM240, TMEM25, TMEM278, TMEM38A, TMEM8B, TMUB1, TNKS, TOX2, TPD52, TPP1, TPPP2, TRADD, TRAM1L1, TRIM8, TSLIG3A, TSR1, TTC36, TXNRD1, UACA, UBA1, UBE2F, UBE4A, UBXN2B, UFD1, UFL1, ULK4, UNC13B, USP11, USP34, USP37, USP48, USP53, USP9X, VAMP4, VAV3, VEPH1, VIL1, VNN1, VNN2, VPS50, VPS54, VWA1, VWCE, WASF1, WASHC4, WDR26, WDR59, WDR89, WNT3, WNT9B, YPEL1, YTHDF1, ZIC3, ZMAT1, ZNF142, ZNF16, ZNF219, ZNF250, ZNF34, ZNF414, ZNF507, ZNF512, ZNF517, ZNF608, ZNF641, ZNF7, ZNF74, ZNRF1, ZNRF3, ZSWIM6

Column: pone.0250168.s008.xlsx-Table_S8-Unnamed_1
Caption: 494, 622, 624, 444, 588, and 762 selected genes, respectively, were obtained (Figs 2–8, S2–**S8**)  The pool of all remaining others_vs_HX_0.05_fst_pi_sig_intersect.Annot.(XLSX)  Click here for additional data file
Genes (658): ABCB6, ABCG8, ABHD11, ACAD9, ACKR2, ACTB, ACTRT3, ADAM22, ADAMTS9, ADAMTSL5, ADRA2C, ADRM1, AGPS, AHCYL2, ALG8, AMDHD2, AMELX, AMMECR1, ANKRD16, APC2, APOBEC2, ARAP1, ARFGEF1, ARG1, ARHGAP36, ARHGAP6, ARHGEF3, ARHGEF40, ARHGEF6, ARL2, ARSJ, ARSK, ASCC3, ASIC2, ATG4A, ATG9A, ATOSA, ATP2C2, ATP6V0C, ATP6V1D, ATP8B3, ATR, B2M, B3GNT5, BABAM2, BAK1, BATF2, BBS5, BCL7B, BFAR, BLTP2, BMP8B, BRPF3, BRS3, BUD23, CA7, CAAP1, CACYBP, CADM2, CALU, CAMLG, CAPN1, CAPN6, CARF, CASC3, CASP8, CCDC120, CCDC121, CCDC13, CCDC136, CCDC47, CCDC66, CCNF, CD79B, CD99L2, CDC42BPG, CDC42EP2, CDCA5, CDH1, CDH16, CDK8, CDKL3, CDKN2B, CDKN2C, CEP120, CEP83, CFAP210, CFAP92, CFP, CHRDL1, CHST7, CIP2A, CLCN4, CLDN3, CLDN4, CMYA5, CNBP, CNPPD1, CNTN4, COG8, COMMD5, COPG1, COPRS, COPS5, COTL1, CREB5, CRISPLD2, CRLF3, CSPP1, CSTF2, CT83, CTDSPL2, CUL4B, CUTA, DAZAP1, DCAF16, DCAF7, DCDC2, DCX, DDAH1, DDX3X, DDX42, DDX46, DHX57, DIAPH2, DLG5, DLST, DMD, DMRTA2, DNAAF6, DNAJC18, DNAJC30, DOCK11, DPF2, DUOX2, DUOXA2, DYRK1A, EFCAB7, EFCC1, EIF2S1, EIF3J, EIF5A2, ELK1, ELOB, EPAS1, EPG5, EPHA3, ERAS, ERCC6L, ESX1, EVI5, FAF1, FAM117B, FAM199X, FASTKD1, FBH1, FBXL18, FBXO33, FGD6, FGF13, FITM2, FLACC1, FLRT3, FMR1, FMR1NB, FNDC4, FOSL2, FOXP2, FRMD8, FTSJ3, FUNDC1, GALM, GARIN1A, GARIN1B, GARIN2, GATA1, GCKR, GDAP1, GDAP1L1, GDI2, GEMIN6, GFER, GFI1, GK5, GLB1L, GLMN, GLOD5, GLRA2, GMFG, GOLM2, GPC3, GPKOW, GPN1, GPR101, GPR150, GPT2, GPX1, GRIK4, GRIPAP1, GRK7, GTPBP2, HBM, HBQ1, HBS1L, HBZ, HDAC6, HHATL, HIGD1A, HILPDA, HMCES, HNF4A, HNRNPC, HPRT1, HRH3, HS3ST6, HTATSF1, ICA1, ICA1L, IFT172, IFT38, IFT74, IGSF1, IGSF11, IHO1, IL13RA1, IL15RA, IL1RAPL1, IL1RAPL2, IL9R, INO80C, INTS1, INTS4, IQSEC1, IRS4, JADE1, JADE2, JADE3, JPH1, JPH2, KBTBD8, KCND1, KCNH6, KCNN4, KCTD14, KCTD5, KDM6A, KIF1B, KLHDC8B, KLHL13, KLHL24, KLHL36, KLHL40, KLHL41, KRTCAP3, LAMA5, LAMP2, LCORL, LIMD2, LRFN1, LRP2, LRPPRC, LRRC19, LRRC34, LRRC46, LRRC73, LRRIQ4, LSM14B, LUC7L, LUZP2, LYPD5, MAD2L1BP, MAFK, MAGI3, MAGIX, MAP3K15, MAP3K3, MAP4K2, MAP7D2, MAPKAP1, MATR3, MBD3, MBNL1, MCF2L2, MCMDC2, MEAK7, MED23, MED24, MED29, MEIOB, MEN1, METTL17, METTL27, METTL5, MEX3D, MFSD2A, MIA2, MICALL2, MICU1, MID1, MID2, MLXIPL, MMP16, MON1A, MORN2, MPG, MRPL10, MRPL50, MRPS14, MRPS18A, MRPS33, MRTFA, MSI2, MSL1, MSRB1, MST1R, MTG2, MTMR1, MYCL, MYH15, MYNN, MZB1, NAA60, NAALADL1, NAALADL2, NAE1, NCAPG, NDP, NDRG2, NDUFB10, NDUFB11, NEK8, NFYA, NHEJ1, NHERF2, NHSL2, NIP7, NKRF, NKTR, NLRC3, NOVA1, NOX1, NOXO1, NPAS3, NPRL3, NPW, NR1D1, NR4A3, NRBP1, NRK, NRSN1, NRXN2, NTAN1, NTHL1, NTN3, NUDT12, NUP62CL, NUP93, NXPH2, NYX, OARD1, ONECUT1, ONECUT3, OPN1SW, OSBPL2, OSBPL7, OSER1, OTUD5, PABPC5, PAF1, PAIP2, PAK3, PALS1, PAQR9, PARD3, PARN, PARP8, PBX3, PCDH11X, PCLO, PCOLCE2, PCSK1N, PCSK4, PDCD10, PDE2A, PDF, PDP2, PDPK1, PDXDC1, PEX13, PGM1, PHEX, PHF1, PHF20L1, PIM2, PIN4, PKD1, PLAA, PLAC1, PLEK2, PLEKHG2, PLK5, PLP2, PNPLA1, POLA2, POLH, POLR1C, POLR3K, PPIC, PPIG, PPM1A, PPM1G, PPP1R42, PPP2CA, PQBP1, PRAF2, PRDM6, PRICKLE3, PRKAG3, PRKCE, PRKD1, PROB1, PROCA1, PROX2, PRSS22, PRSS27, PRSS33, PSMA7, PSMC5, PSMD10, PTCH1, PUS10, PYGM, R3HDML, RAB34, RAB43, RAB7A, RABGAP1L, RALYL, RAPGEFL1, RASGRP2, RBM10, RBM17, RBM41, RBM6, RBMX, REEP6, RETREG2, REXO1, RGN, RHBDF1, RHOA, RIBC1, RNASE13, RNF11, RNF128, RNF151, RNF216, RNF6, RNF7, ROBO1, RP2, RPAP2, RPL22L1, RPL23A, RPL3L, RPL8, RPS15, RPS16, RPS2, RPS6KA3, RPS6KL1, RRN3, RSPH9, RTL5, SAC3D1, SAMD4B, SANBR, SAR1B, SCLT1, SCN4A, SCRN2, SDF2, SEC22C, SEC24A, SEPTIN6, SERPINA7, SERPINI1, SESTD1, SF1, SGCD, SGSM3, SH3KBP1, SKIC3, SKP1, SLC12A3, SLC14A1, SLC23A1, SLC23A3, SLC25A45, SLC25A53, SLC29A4, SLC2A2, SLC35A2, SLC39A2, SLC6A14, SLC9A1, SLC9A7, SLX4, SMARCD2, SMC1A, SMC6, SMG9, SMO, SNED1, SNRNP25, SNTB2, SNX15, SNX17, SNX24, SORD, SOX6, SP2, SP6, SPAG5, SPATA24, SPG11, SPOPL, SPTA1, SRRM2, SRSF7, SS18L1, SS18L2, SSB, ST7, ST8SIA4, STAB2, STAG2, STARD10, STARD13, STEAP1, STK16, STRADA, STRADB, STRIP2, STX17, STX1A, SUPT5H, SUPT6H, SUV39H1, SUZ12, SYN1, SYNGAP1, SYNGR3, SYP, TANC2, TANGO6, TASOR, TASOR2, TBC1D24, TBCEL, TBL2, TBL3, TCEAL7, TCEAL9, TCF24, TCF3, TCF7, TCP11X2, TECTA, TEK, TENT2, TERB1, TERF2, TFE3, TG, THRA, THRSP, TIGD3, TIMM17B, TLCD1, TM9SF2, TMCC3, TMED6, TMEM164, TMEM178B, TMEM184A, TMEM253, TMEM270, TNIK, TNRC18, TOX2, TPPP2, TRAF4, TRAK2, TRIM69, TRIT1, TRPC1, TSC2, TSC22D3, TSPAN33, TSPO2, TSPYL5, TTC39A, TUBA4A, U2SURP, UBE2A, UBE2B, UBE4B, UNC5CL, USP10, USP4, UTP6, UXT, VDAC1, VEZT, VGLL1, VPS13B, VPS37D, VPS4A, VSIG1, VSNL1, WDR12, WDR44, WDR45, WDR49, WDTC1, WIPF2, WNT10A, WNT6, WWC3, WWOX, XIAP, XPO5, XRN1, XTBD1, YEATS2, YIPF3, YLPM1, ZBTB47, ZBTB9, ZCCHC18, ZFAND2B, ZFP36, ZFPL1, ZG16B, ZNF16, ZNF219, ZNF250, ZNF34, ZNF404, ZNF512, ZNF513, ZNF517, ZNF598, ZNF662, ZNF674, ZNF7, ZNF81

Column: pone.0250168.s006.xlsx-Table_S6-Unnamed_1
Caption: The pool of all remaining others_vs_BJ_0.05_fst_pi_sig_intersect.Annot.(XLSX)  Click here for additional data file
Genes (395): AADAT, ABCB5, ABHD15, ABHD6, ABI1, ACBD5, ACE2, ACP2, ADCK2, ADSS1, AKT1, AMMECR1, ANKAR, ANKRD49, ANKRD55, AP1S1, AP3S1, APC, ARFGAP2, ARL13A, ARMCX5, ARPP19, ASNSD1, ATG12, ATG14, ATG4A, ATOSA, ATP11C, BCORL1, BMX, BSCL2, BST1, C1GALT1C1, CACNA1A, CACNA2D3, CADM2, CAPN5, CAPN6, CATSPER4, CAV1, CAV2, CAVIN4, CC2D2A, CCDC102B, CCDC85A, CCDC88A, CCNI2, CCPG1, CDC42, CDK14, CEMIP2, CEP85, CEP95, CFAP36, CGGBP1, CHST7, CLDN11, CLDN15, CLHC1, CLTRN, CMTM3, CMTM4, CNKSR1, CSAD, CSKMT, CSRP3, CSTF2, CTPS2, CUL4B, CWC27, CXXC5, CYSLTR1, DCAF10, DCX, DDB2, DDX5, DENND2A, DGKG, DHX35, DIAPH2, DIMT1, DLG5, DMXL1, DNAAF4, DNAH14, DNAH8, DOCK11, DPP10, DPYS, DTX2, DUSP4, DYNC1LI2, DYNC2I1, E2F8, EFCAB5, EFEMP1, EHHADH, EMB, EML5, EML6, EMX1, ENTREP1, ERBB4, ESPL1, ESYT2, EXOC6B, F9, FAM110D, FAM133A, FAM199X, FBXL5, FBXO16, FHIT, FHL3, FMR1, FMR1NB, FNDC3B, FOXP1, FRMPD4, FUNDC1, FUT4, FZD3, GANAB, GANC, GDF9, GFM1, GGCX, GIT1, GLO1, GLRA2, GNG3, GNRH2, GPR101, GPR18, GPR87, GPRASP3, GRIA3, HIF1A, HNRNPUL2, HOMER1, HPRT1, HPSE2, IER2, IGSF10, IL1R1, IL1RAPL1, IL1RAPL2, IL33R, IL36R, IL4, INPP5B, INTS5, IPO11, ITGB7, ITIH1, ITIH3, ITIH4, JADE1, JMJD1C, KCNMA1, KCTD16, KIF26B, KIF2A, KIF3A, KLF12, KLHL4, LARP1B, LBHD1, LEAP2, LHFPL1, LIN28B, LRIG1, LRP12, LRP1B, LRRC70, LYL1, MADD, MAMDC2, MAP4K4, MASTL, MAT2A, MCF2, MCTS1, MDGA1, MED12L, MED18, MET, METTL16, MFAP3L, MIB2, MLF1, MMP23B, MNT, MOGAT3, MRE11, MRPS26, MTIF2, MTMR12, MUSTN1, MYO7A, NAALADL2, NACC1, NAP1L3, NAT16, NAV2, NCAPG2, NFIX, NHS, NKRF, NOX1, NPR3, NR1H3, NRF1, NRK, NUDT12, NXF1, OMP, ORMDL1, OSGEPL1, P2RY12, P2RY13, PACSIN3, PAK3, PAPSS1, PCDH11X, PCDH19, PCDH9, PCED1A, PDE1A, PDE4D, PHACTR4, PHF6, PIGB, PIR, PIWIL4, PLA2G4F, PLAC1, PLEKHA5, PLOD3, PMS1, PNPT1, POLG2, POLR2G, POPDC1, PPP1R16B, PPP1R1C, PPP4R3B, PRKCI, PRR32, PRTG, PSMD10, PTEN, PTPRA, PTPRD, PXK, PYGO1, RAB2A, RAB3C, RAPGEF2, RARG, RBM41, RCC1, RFT1, RIMS2, RNF181, RPP14, RPS27A, RSRC1, RTL3, RTL4, RTN4, RUNDC3B, S100G, SACK1D, SASH3, SAXO6, SCLT1, SENP6, SEPTIN6, SEPTIN8, SERPINA7, SERPINE1, SF3A3, SFMBT1, SFXN5, SH3BGRL3, SH3PXD2A, SHB, SHISAL2B, SHQ1, SHROOM1, SIVA1, SKIL, SLC25A51, SLC25A53, SLC29A4, SLC40A1, SLC61A1, SLC9A1, SLK, SMC5, SMURF2, SNAPC1, SOWAHA, SP4, SPEF2, SPR, SPRY4, SREK1IP1, SSC4D, SSU72, ST7, STEAP1, STN1, STX10, SUCNR1, SYTL4, TACC2, TAF6L, TAFA1, TAOK1, TBPL2, TCEAL7, TCEAL9, TCP11X2, TENM1, TENT2, TERB1, TLE3, TMEM150A, TMEM164, TMEM179B, TMEM223, TMEM240, TMEM278, TMEM62, TMEM65, TMEM87A, TNKS, TNRC18, TP53I13, TRMT1, TRMT2B, TRNAU1AP, TRPC7, TTC9C, UBAC2, UBE2A, UBE2D2, UBE2H, UBN2, UBR1, UBXN1, UBXN11, UBXN2B, UNC13C, UPK3B, UTP11, UTP14A, VAMP5, VAMP8, VGF, VIPR2, VPS16, VPS39, VPS8, VSIG1, VWA1, WDR72, WDTC1, WNT4, XKRX, XPNPEP2, YME1L1, ZBTB18, ZBTB3, ZBTB42, ZC3H14, ZCCHC18, ZDHHC13, ZDHHC9, ZFAND3, ZFR, ZIC3, ZNF135, ZNF182, ZNF274, ZNF329, ZNF593, ZNF654, ZNF674, ZNF740, ZNHIT1, ZP3, ZSWIM6

Column: pone.0250168.s003.xlsx-Table_S3-Unnamed_1
Caption: The pool of all remaining others_vs_SNT_0.05_fst_pi_sig_intersect.Annot.(XLSX)  Click here for additional data file
Genes (439): A1BG, ABCA12, ABCB11, ABCC10, ABCG4, ABCG5, ABCG8, ACAP2, ADAMTS9, AHSA1, AKIRIN2, ALDH1L2, AMMECR1, ANKRD49, ANKRD7, AP1S1, APC, APOD, ARAP3, ARFGEF3, ARHGAP15, ARHGAP28, ARMC1, ARPP19, ASIC4, ATE1, ATF7IP, ATOSA, ATP12A, ATP5MG, ATP6V0A4, AWAT1, AWAT2, B3GAT3, BAZ2B, BBIP1, BCL11A, BCL9L, BIN3, BSCL2, C1QTNF5, C2CD2L, CA7, CALCOCO1, CALU, CAMKMT, CARD11, CASC3, CATSPER2, CBL, CCAR2, CCDC117, CCDC136, CCDC88A, CCNG1, CD83, CDC42SE2, CDC6, CENATAC, CEP350, CHAC1, CHEK2, CHMP7, CHPF, CHST11, CLDN15, CLSTN2, CNOT4, CNPY3, CRIP3, CRYGS, CSKMT, CTNNA1, CUL7, CUL9, CXCR5, CXXC5, CYSLTR1, DACH2, DARS1, DERA, DES, DGAT2L6, DGKE, DGKG, DHRS9, DIAPH1, DIS3L2, DLG3, DLK2, DLL4, DMRTA1, DMXL1, DNAJB11, DNAJC17, DNPEP, DNPH1, DPAGT1, DRC12, DUSP4, DYNC1LI2, DYNC2LI1, ECD, EDA, EDIL3, EEF1D, EIF1AX, ELL3, EMC4, EMC7, EML3, EML4, ENOPH1, EPHA6, EPHA7, EXOC4, EXOC5, FAM13C, FBRS, FBXL19, FBXO4, FCHSD1, FIGN, FOXR1, FRMD5, FSIP1, FUT4, FUT9, GAL3ST1, GANAB, GARIN1A, GARIN1B, GCHFR, GDPD2, GJA1, GJD3, GLRA3, GMPPA, GMPS, GNAT3, GNG3, GNMT, GPHN, GPR83, GRM1, GSDMD, GTF2A1, HCN1, HDAC3, HEBP2, HILPDA, HINFP, HMBS, HMMR, HNF4G, HNRNPD, HNRNPDL, HNRNPUL2, HS6ST2, HSCB, HSD3B7, HYOU1, IFT46, IGBP1, IGF2R, IGFBP4, INHA, INO80, INTS4, INTS5, IRAK3, ISM2, JMJD1C, KATNBL1, KCTD14, KIAA1549, KIF4A, KLC4, KLF12, KLHDC3, KLHL32, KLHL5, KMT2A, KNL1, LBHD1, LHFPL4, LIAS, LIMK2, LLPH, LMO3, LOXL2, LRP1B, LRPPRC, LRRC46, LRRC7, LRRC73, LSM8, MAGI3, MAP1A, MAP7D2, MAT2B, MCAM, MCMDC2, MDFIC, MEA1, MED6, MFRP, MICAL2, MICU1, MMS22L, MOGAT3, MRE11, MROH6, MRPL10, MRPL2, MRPS33, MSI2, MTA2, MTFP1, MTFR1, MTIF2, NAE1, NAPRT, NAT16, NHERF4, NHS, NHSL1, NIPBL, NLRX1, NPPC, NSMCE4A, NUDCD2, NUDT13, NUP205, NXF1, NXPH2, OBSL1, OPN1SW, ORAI3, ORC3, OSBPL7, OSTM1, OTOGL, OTUD6A, P4HA1, PAK1, PARVA, PATJ, PCDH7, PDCD4, PDE7A, PDIA3, PDLIM2, PDSS2, PEBP4, PES1, PEX13, PEX6, PHKG2, PIK3IP1, PIWIL4, PLBD1, PLEKHH2, PLOD3, PMS1, POLR1C, POLR2G, POR, PPFIA2, PPIC, PPIP5K1, PPP1R14D, PPP1R2, PPP2R5D, PRDM6, PREPL, PRR32, PSMD14, PTCRA, PTPRK, PUS10, R3HCC1, RAD51, RAP2C, RAPGEF6, RAPGEFL1, RARA, RARS2, RELL2, RFC1, RFX4, RHBDD2, RHOBTB2, RHOH, RHOV, RIC8B, RMDN3, RNF17, RNF180, RNF182, RNF185, RNF215, RNF225, RNF26, RNF40, ROM1, RP2, RPGR, RPS25, RPS5, RPS6KA3, RPUSD2, RRP36, SANBR, SCML4, SCRN2, SEC14L2, SEC14L3, SEC63, SERPINE1, SETD1A, SETD5, SHOC2, SLC22A1, SLC22A7, SLC25A36, SLC35A1, SLC37A4, SLC3A1, SLC4A10, SLC6A1, SLC8A3, SMIM14, SMOC1, SND1, SNX24, SOBP, SOCS5, SORBS3, SOS1, SP2, SP6, SPATA16, SPEF2, SPEG, SPINT1, SPOPL, SPTLC2, SRCAP, SRFBP1, SRGAP3, SRP19, SRPX, STAT1, STAT4, STON2, STRAP, STRC, STX1B, STX4, SVOPL, SYT1, TAB2, TAF6L, TAF7, TAFA1, TBC1D19, TBC1D32, TBCCD1, TBL1XR1, TBR1, TBX21, TEAD1, TERB1, THBS1, THRSP, THUMPD3, TJAP1, TM2D1, TM9SF2, TMBIM4, TMEM120A, TMEM164, TMEM178B, TMEM179B, TMEM198, TMEM223, TMEM25, TNFRSF19, TNKS, TNS4, TOP2A, TOR1AIP1, TOR1AIP2, TRAPPC4, TRIM24, TRIM42, TRIM55, TRIM56, TTBK1, TTC36, TTC7A, TTC9, TTC9C, TUT1, TXNRD1, UBE4A, UBN2, UBR2, UBXN1, UGDH, UPK2, USP2, VGF, VIPAS39, VPS11, VPS13B, VPS18, WASHC4, WDR19, WDR59, WDR76, WIPF2, XBP1, XPO5, YIPF3, ZBTB3, ZC3H12D, ZC3H3, ZFYVE19, ZNF132, ZNF318, ZNF497, ZNF584, ZNF629, ZNHIT1, ZNRF1, ZRANB3, ZSWIM5

Column: pone.0250168.s005.xlsx-Table_S5-Unnamed_1
Caption: The pool of all remaining others_vs_DJ_0.05_fst_pi_sig_intersect.Annot.(XLSX)  Click here for additional data file
Genes (568): ABCG8, ABI2, ACAD11, ACE2, ACVR1C, ACVR2A, ADAMTS10, ADAMTS3, ADAMTS9, ADCK5, ADGRB2, ADGRG2, ADGRG4, ADO, ADPRS, AFG1L, AGO1, AGO3, AGO4, AGTR2, AHDC1, AHI1, AHR, AHRR, AKR1D1, ALG8, AMELX, AMIGO1, AMMECR1, AMOT, AMTN, ANGPTL4, ANKRD55, ANKRD7, AP1M2, AP3B2, AP3S1, APOOL, ARHGAP39, ARHGAP6, ARHGEF11, ARL13A, ARR3, ARRDC3, ASB11, ASB8, ASB9, ASF1A, ATG12, ATG4A, ATG4D, ATP11C, ATP1B4, ATRX, ATXN7L2, AUNIP, AWAT1, AWAT2, B3GAT3, BANK1, BLTP2, BMP7, BMX, BRS3, BSCL2, BTC, CAB39, CACNA1A, CAPN15, CASK, CATSPER4, CCDC120, CCDC121, CCDC127, CCDC160, CCDC184, CCDC38, CCNC, CD164L2, CD99L2, CDC42EP2, CDH1, CDK16, CDKN2C, CDKN2D, CELSR2, CEP112, CEP85, CFAP47, CHD1, CLCN4, CLNK, CLTC, CLTRN, CNGA2, CNKSR1, CNOT1, CNOT9, CNPY3, COCH, COL4A5, COL8A2, COL9A2, COPRS, CPEB1, CPSF1, CREB3L2, CRLF3, CSKMT, CSTF2, CTBP1, CTPS2, CUL7, CYTIP, DDHD1, DDX3X, DDX4, DECR2, DENND1A, DES, DGAT2L6, DGKQ, DHRS13, DHX40, DIAPH2, DIRAS3, DMD, DMRTA2, DMXL1, DNAAF6, DNAI7, DNAJB2, DNAJC13, DNPEP, DOCK7, DPF2, DPY19L1, DPY19L2, DUSP4, DYRK1A, E2F4, EDA, EEF1G, EFNB1, EIF2B4, ELAPOR1, ELF2, ELL2, ELMO3, EMB, EML3, EML4, ERAL1, ERC2, ERMN, ETFRF1, EXOC3L1, FABP3, FAF1, FAM110D, FAM133A, FAM181B, FAM184A, FAM222B, FAM78A, FAM81B, FATE1, FBXO16, FBXO31, FCN3, FERMT2, FGF16, FGFRL1, FGGY, FHOD1, FLOT2, FMR1, FOXH1, FOXO4, FRMD8, FRMPD3, FZD3, GABRE, GAK, GALNT5, GANAB, GARIN2, GNG3, GNMT, GOT2, GPC3, GPHN, GPKOW, GPN1, GPR137C, GPR3, GPR33, GPR34, GPR82, GPT, GRIA3, GRID2, GRIPAP1, GRSF1, GSE1, GTF3C2, HAAO, HAS3, HDAC7, HEATR5A, HIBCH, HIF1A, HLCS, HLX, HMGB3, HNRNPM, HNRNPUL2, HOMER1, HPRT1, HPS5, HS6ST2, HSD17B10, HTATSF1, HUWE1, IDUA, IER2, IGBP1, IGIP, IGSF3, IL1RAPL1, IL1RAPL2, IL2RG, IL31RA, ILF3, INPP1, INSRR, INTS4, INTS5, IRS4, ITGB1BP2, ITPKA, JADE3, JPH3, KANK3, KCNC1, KCNRG, KCTD14, KCTD19, KDM4B, KDM5C, KEAP1, KIF4A, KIFC2, KLC4, KLHDC3, KLHDC4, KRAS, KRI1, KTN1, LBHD1, LDHD, LDLRAP1, LHFPL1, LRPPRC, LRRC14, LRRC14B, LRRC24, LRRC71, LSM8, LTK, MAGI2, MAGI3, MAGIX, MAMLD1, MAN1C1, MAP1LC3B, MATCAP1, MCM9, MCMDC2, MDFIC, MEA1, MED12, MEF2C, MFSD6, MID1, MOB1B, MORC4, MPV17, MRPL2, MRPL33, MTA2, MTA3, MTARC1, MTARC2, MTFR1L, MTM1, MTMR1, MUC7, MYBPHL, MYL5, MYO1F, NAB1, NACC1, NAP1L3, NDUFB11, NEK8, NHS, NNT, NONO, NOTCH2, NOX1, NPAS3, NR2E1, NR6A1, NRK, NT5DC1, NTN4, NTRK1, NUBPL, NUDT12, NUP214, NUP62CL, NXF1, NXPH2, NYX, OPHN1, ORC4, OSTM1, OTC, OTP, OTUD6A, OXER1, P2RY4, PACSIN2, PAIP1, PAQR7, PARM1, PCDH11X, PCNX4, PDCD6, PDE4A, PDE4D, PDE6B, PDSS2, PDZD11, PDZRN3, PEAR1, PEX6, PFKM, PGRMC1, PHF12, PHF6, PIGA, PIGG, PIGP, PIR, PJA1, PLAC1, PLCD4, PLEKHG4, PLEKHG4B, PLP2, PLPP7, PMS1, POLA2, POLR2G, PPEF1, PPM1G, PPP1R16A, PPP2R5D, PRAF2, PRAM1, PRCP, PRDM13, PRICKLE2, PRICKLE3, PROCA1, PRPS1, PRRG3, PSMA5, PSMD10, PSRC1, PTCRA, PTP4A2, PTPRN, PTPRS, PTRH2, PURA, QTRT1, RAB11B, RAB11FIP3, RAB34, RAE1, RAI2, RALYL, RBM10, RBM38, RBM41, RBM47, RECQL4, REPS2, RESP18, RIBC1, RIPPLY3, RLF, RNF11, RNF212, RNF25, ROBO2, ROM1, RPA4, RPAP1, RPL23A, RPS17, RRP36, RS1, RTF1, RUFY3, RUSC2, S100G, S1PR5, SAAL1, SAMD4A, SASH3, SATL1, SCAPER, SCML1, SCML4, SDF2, SDHA, SEC63, SELENON, SEPTIN7, SERGEF, SERINC2, SERPINA7, SH2D1A, SH3BGRL3, SH3KBP1, SLC25A43, SLC25A45, SLC25A5, SLC26A1, SLC33A2, SLC38A7, SLC39A4, SLC44A2, SLC49A3, SLC4A1AP, SLC7A3, SLC9A5, SLITRK2, SMC1A, SMC3, SMIM2, SNAPC1, SNRNP40, SNRPF, SNX12, SNX17, SNX29, SNX3, SORT1, SPAG5, SPEF2, SPO11, SPOCD1, SPOCK1, SPON2, SPOPL, SPRYD7, STK36, STON2, STRN3, STX10, STX5, STXBP6, SUPT6H, SUPT7L, SUZ12, SYBU, SYP, SYPL2, SYT16, TAF1, TAF6L, TANGO6, TBC1D19, TECRL, TEKT2, TENM1, TENT5A, TFE3, THOC2, THRSP, THSD7A, TIGD3, TLCD1, TMCO2, TMEM161B, TMEM164, TMEM175, TMEM179B, TMEM208, TMEM223, TMEM255A, TMTC3, TNFAIP8, TNFRSF17, TNKS, TNKS2, TONSL, TPH1, TRIM13, TRIM54, TRMT2B, TSPAN7, TSPYL1, TSPYL4, TSTD3P, TTC3, TTC39A, TTC9C, TUT1, TXNDC16, TYRO3, UBA1, UBXN1, UBXN11, UCN, UNC13B, USP1, USP11, USP37, USP45, USP9X, UTP14A, UTP6, VDR, VEGFD, VMP1, VPS26C, VPS28, VSIG1, WASF2, WDR41, WDR45, WDR59, WDR74, WLS, WWC3, XKRX, XPNPEP2, ZBTB3, ZCCHC14, ZCCHC17, ZDHHC9, ZFTRAF1, ZMPSTE24, ZMYM3, ZNF142, ZNF414, ZNF512, ZNF513, ZNF593, ZNF641, ZNRF1, ZRANB3

Column: pone.0250168.s002.xlsx-Table_S2-Unnamed_1
Caption: 494, 622, 624, 444, 588, and 762 selected genes, respectively, were obtained (Figs 2–8, **S2**)  The pool of all remaining others_vs_NJ_0.05_fst_pi_sig_intersect.Annot.(XLSX)  Click here for additional data file
Genes (532): AARSD1, ABCB8, ABCC5, ABCF3, ABHD2, ABTB1, ACE2, ACP2, ACSL4, ACTBL2, ADAD1, ADGRG2, ADGRG4, ADK, ADSS1, AGAP3, AGBL2, AKT1, ALDH16A1, ALG3, ALX1, AMDHD2, ANK2, ANKRD17, AOC2, AOC3, AP2A1, AP2M1, ARAF, ARHGAP6, ARMC12, ARMC6, ARMC9, ARMCX5, ARRDC3, ARSJ, ASF1A, ASIC3, ATAD1, ATG2A, ATG9B, ATP11C, ATP1B4, ATP6V0C, BBS1, BCOR, BECN1, BICRAL, BLTP1, BMP1, BMP3, BMX, BRCA1, BRF1, BRS3, BSCL2, BTBD7, C1GALT1C1, C1QTNF4, CACNA1A, CAPN5, CASK, CATSPERT, CCDC120, CCDC148, CCDC171, CCDC178, CCDC88A, CCIN, CCNF, CCNH, CCR10, CD37, CD99L2, CDC25C, CDC40, CDC42BPG, CDH18, CDK16, CDK5, CELF1, CENPM, CEP41, CERS6, CFAP92, CFP, CHD3, CHP1, CHST7, CLDN11, CLPSL2, CLTA, CLTRN, CNBP, CNOT9, CNTD1, CNTLN, CNTNAP1, COASY, COMP, COPRS, CPA1, CPA2, CPA4, CPA5, CRAMP1, CRTC1, CSKMT, CSMD3, CSTF2, CTSF, CTTNBP2NL, CUL4B, DACH2, DARS1, DCX, DDB2, DDX3X, DGKG, DIMT1, DIPK1C, DKKL1, DLL4, DMD, DNAH2, DNAJC17, DOCK11, DOCK2, DPH6, DPP3, DVL3, EBP, EFCAB5, EFCC1, EFHC2, EHBP1, EHD1, EIF2B5, ELK1, ELL, ELN, ERBIN, EVI2A, EVI2B, EXD1, EZH1, F9, FAF1, FAM13C, FAM180B, FAM184A, FAM53C, FANCI, FASTK, FKBP8, FLT3LG, FRMPD4, FRY, FUZ, FXR1, G6PC1, GANAB, GATA1, GCHFR, GDF15, GFRA3, GFY, GLIPR2, GLOD5, GNE, GNG3, GPHA2, GPHN, GPKOW, GPR160, GPR34, GPR82, GPRASP3, GRIPAP1, H2AP, HAPLN4, HDAC6, HDAC7, HDX, HEATR5B, HIBCH, HIC1, HMGN5, HNRNPUL2, HOMER1, HS6ST2, HSD17B1, HSPA4L, HTATSF1, HTR3E, HUWE1, IER2, IFI35, IFT140, IGSF9B, IL13RA1, IL17C, IL1RAPL1, IL1RAPL2, IL2, INPP1, INPP5K, INTS5, INTU, IPO11, ISYNA1, KASH5, KAT6B, KBTBD4, KCND1, KCND2, KDM3B, KDM6A, KDM6B, KIAA1210, KIF18A, KIF24, KLHL24, KLHL26, KLK10, KLK11, KLK13, KLK15, KLK4, KLK5, KLK6, KLK7, KLK8, KLK9, KLLN, KPNB1, KTN1, LAMP2, LBHD1, LDB2, LDOC1, LGI3, LHFPL5, LIMK1, LIN28B, LONRF3, LRRC25, LRRC70, LRRIQ1, LSAMP, LUZP2, LYL1, MADD, MAGIX, MAMLD1, MAP4K2, MAPK14, MAPKAP1, MAU2, MC4R, MCM2, MCM9, MCTS1, MDGA2, MEN1, METTL15, METTL24, MFSD6, MGLL, MLX, MOSPD1, MPP4, MRPL11, MRTFB, MSL3, MTCH2, MTIF2, MTM1, MTMR1, MYBPC3, MYO1C, MYO7A, MYORG, NAA38, NAA50, NACC1, NAGLU, NBR1, NCAN, NDUFB11, NDUFS3, NF1, NFIX, NHERF2, NOS3, NOSTRIN, NOX1, NPAS3, NPAS4, NPBWR2, NPEPPS, NPR3, NPW, NR1H3, NSRP1, NTHL1, NTN3, NUDT2, NUSAP1, NXF1, NYX, OIP5, OMG, OMP, OPRL1, OTUD5, OTX1, OTX2, PACS2, PAPSS2, PAX5, PCDH11X, PCDH7, PDPK1, PEG10, PELI3, PHC3, PHYHIP, PIH1D1, PIM2, PITPNA, PIWIL2, PKD1, PKP4, PLCD4, PLEKHH3, PLK4, PLP2, PMS1, PNKP, PODXL2, POLG, POLR2G, POLR3D, PON2, PON3, PPM1L, PPP1R14D, PPP1R3A, PPP1R9A, PPP2R5B, PQBP1, PRAF2, PRICKLE3, PRKCI, PRPF6, PRPF8, PRPH2, PRR32, PSIP1, PSMC3, PSMC3IP, PSME3, PTEN, PTGES3L, PTPMT1, RAB43, RAD51B, RAMP2, RAPSN, RASA1, RASEF, RBM10, RBM3, RECK, REEP4, REPS2, RETREG3, REV3L, RFX4, RGS19, RHOV, RIC8B, RILP, RLBP1, RND2, RNF25, RNF38, RP2, RPA1, RPL27, RUNDC1, SAXO6, SBDS, SCARF1, SEPTIN3, SERPINF1, SERPINF2, SESTD1, SFTPC, SGCE, SH2D1A, SH3BGRL, SIDT1, SIVA1, SKIL, SLC17A7, SLC25A31, SLC25A42, SLC26A8, SLC35A2, SLC39A13, SLC43A2, SLC4A2, SLC7A11, SLC8A3, SLC9A1, SLITRK2, SLITRK4, SMC1A, SMG6, SMIM10, SMYD4, SNAPC3, SORCS1, SPATA19, SPATS2L, SPDL1, SPI1, SPINT1, SPOPL, SREBF2, SRPK1, SRPX, SRPX2, SSBP4, SSMEM1, ST7L, STK26, STK3, STK36, STRADB, STRN, STX10, SUGP1, SUGP2, SUV39H1, SUZ12, SYN1, SYP, SYTL4, SYTL5, TAF6L, TANC2, TBC1D24, TBC1D25, TBCC, TBX21, TCEA2, TCP11X2, TEAD2, TENM1, TEX22, TFE3, TIMM17B, TIMP1, TLE1, TLR8, TM6SF2, TMEM161A, TMEM164, TMEM179B, TMEM204, TMEM209, TMEM223, TMEM237, TMEM248, TMEM88, TMSB4X, TMUB1, TNFRSF13C, TNMD, TOX2, TRAK2, TRMT1, TRPC7, TSC2, TSKS, TSPAN6, TTC9C, TUBG2, UBA1, UBAC2, UBAP1, UBE2H, UBR2, UBXN1, ULK4, UNC79, USF3, USP11, USP37, USP9X, UTP6, UXT, VAT1, VDR, VIT, VPS18, VPS25, VWA5B2, WAS, WASF1, WBP2NL, WDR13, WDR44, WDR45, WDR81, WDTC1, WNK4, WNT2B, YEATS2, ZBTB3, ZC3H18, ZDHHC24, ZFPM1, ZFYVE19, ZIC3, ZNF142, ZNF469, ZNF674, ZNF81
